Gene lists read by software from the paper's tables and supplementary files (Rummagene). Names were converted to human gene symbols, whatever the organism studied; row order is not kept.

Genes (22): ACAT1 AFG3L2 ALDH6A1 ATP6V0C BAX COX10 COX8A COXFA4 ETFA FXN GLUD1 GPX4 GRPEL1 HADHB HSPA9 MRPS11 NDUFA5 NDUFB4 OXA1L SDHC UQCRC2 VDAC2
Column: aair-11-104-s002.xls-aair-11-104-s002-Supplementary_Table_S2_Leading_edge_genes_of_gene_sets_enriched_in_both_discovery_and_replication_datasets
Caption: the leading edge genes of gene sets enriched in both discovery and replication datasets (**Supplementary Table S2**)  Supplementary Table S2Leading edge genes of gene sets enriched in both discovery and replication datasets

Genes (26): CAP2 CDH11 COL5A1 COMP COPA CRLF1 DAB2 DPYSL3 EMP3 FAP FBN1 FOXC2 FUCA1 GREM1 LOXL2 MGP MMP2 NOTCH2 PFN2 PRRX1 SDC1 SFRP4 SNTB1 TNC VIM WIPF1
Column: aair-11-104-s002.xls-aair-11-104-s002-Unnamed_4

Paper: PMC6267191
